Paper: PMC11182842
Gene lists read by software from the paper's tables and supplementary files (Rummagene). Names were converted to human gene symbols, whatever the organism studied; row order is not kept.

Column: 10549_2024_7311_MOESM2_ESM.xlsx-Suppl_Table_3-Gene
Genes (65): CEP55, IL1B, ANXA9, PLA2G4F, HOXB13, ARID1A, PKMYT1, ELK3, CCNE2, AGT, TSPAN1, CHEK2, MRE11, PTTG1, NEO1, ROCK2, HGF, ORC6, SMAD5, CSF3R, EFNA3, TP53, RBL1, CDC25B, ROCK1, ASPM, CDKN2D, IL3RA, ETV7, CDC20, BAX, BAIAP3, MIS18A, CDCA5, IL13RA1, TFDP1, VEGFA, IL24, ITGB3, SMURF2, EP300, PDCD1LG2, ADCY9, TNFAIP6, BNIP3, DDX39A, NSD3, RAD54L, CCR2, BBC3, PIK3CA, MMP11, MCM3, E2F1, PRKACA, MMP3, SPRY4, PIM1, MFNG, PLCE1, EIF4EBP1, MAP2K4, TYK2, GPX3, PAX8

Column: 10549_2024_7311_MOESM2_ESM.xlsx-Suppl_Table_4-Gene
Genes (58): XBP1, CBFB, EGFR, NCOR1, TP53, CHD1, EPHA7, PIK3R1, MED12, PTEN, MAP3K1, TBL1XR1, KMT2C, NCOR2, RUNX1, ERBB2, INSRR, JAK1, MYH9, RELN, BIRC6, AKT1, TBX3, BRCA2, GATA3, RB1, ATM, SETD2, CREBBP, FOXA1, KMT2D, CDH1, USP9X, SPEN, NCOA3, KDM6A, SF3B1, MUC16, NOTCH1, MAP2K4, MED23, MTOR, CDC25B, MKI67, CYP19A1, BRCA1, CSF1R, SYNE1, ARID1A, ERBB3, NF1, PIK3CA, CCND1, DNAH11, PRKDC, FOXO3, KMT2A, NOTCH2

Column: 10549_2024_7311_MOESM2_ESM.xlsx-Suppl_Table_5-Gene
Genes (50): KMT2D, FOXO3, AFDN, MED23, SETD2, PRKDC, MAP3K1, PIK3R1, FOXA1, ARID1A, JAK1, PIK3CA, TBX3, MED12, CBFB, MTOR, ERBB3, EGFR, KMT2A, NF1, KMT2C, SYNE1, NCOR1, BIRC6, RUNX1, NOTCH2, DNAH11, EPHA7, MUC16, XBP1, MAP2K4, RELN, TBL1XR1, MYH9, USP9X, KDM6A, CHD1, BRCA2, SPEN, CDH1, NCOA3, TP53, BRCA1, CYP19A1, MKI67, GATA3, ATP6V0A1, ERBB2, PTEN, NCOR2

Column: 10549_2024_7311_MOESM2_ESM.xlsx-Suppl_Table_6-Name
Genes (774): ERBB2, EYA4, PTEN, FLT3, EP300, BBC3, JAM2, PPARGC1A, PARP4, CYBB, PSMC4, SF3A1, CDKN1C, ACTB, TLX1, PLA2G3, SERBP1, UBB, PSMB10, PPP2CB, GNLY, PRKDC, CCNA1, BMPR1A, TBP, PRKX, EGFR, BMP6, RBL2, PRC1, CACNG1, MRE11, DNAJC12, ASPN, FZD10, BNIP3, PARP2, MET, ANGPT1, ICAM1, HDAC11, TWIST1, HDC, HDAC1, GRIN1, PGK1, ALDOA, SMO, LTBP1, HGF, MMP9, CCL21, HOXB13, PRKCB, FAP, HBB, ID1, DKK1, TP53, CDH1, GNG4, COL2A1, MAPK8IP2, RORB, PIP, F3, MCM2, TCF7L1, IGF1, SHC2, EREG, PLAAT4, CKMT1A, TTK, SPDEF, SCUBE2, BCL11A, DEPDC1, IL13RA1, IL2RB, KAT2B, ACVR1B, CAMK2B, TGFB1, CBLC, ROCK2, IDO1, SHE, PRKAA2, H3C10, BMP2, WNT5A, CXCL8, APOE, RASGRF2, NOTCH3, GLI3, SOX9, NUDT1, CDKN3, ZNF205, RASGRP1, JAK2, WNT4, COL27A1, CDC14A, MYCT1, PRKACA, VCAN, TYK2, H2BC9, CDC6, HLA-DMA, SMC1B, BTG2, TWIST2, CACNG4, FGF18, HEG1, LTB, HLA-DQA1, SPC25, CCNA2, PIK3R5, DTX3, CRYAB, FOXC1, SOCS3, IL1B, MUS81, CACNA2D1, EIF3B, ETV4, POPDC3, SP1, MAPK1, UBE2T, RASAL1, HAPLN1, HLA-DMB, DUSP4, CLDN7, CCNE2, SOX17, CDH5, PBX3, FSTL3, MLH1, FGF13, PDGFB, GZMM, ATM, FZD8, ITGB1, ASPM, HAS1, FHL1, FGF7, CDC25A, TMPRSS2, CD8A, PIK3CG, ITGAV, SMAD1, RPS6KB1, ACVR1C, BMP7, PTTG1, ERBB4, RELN, SHMT2, CTSW, CCR2, IL10RA, EFNA5, PKMYT1, ATP10B, TMEM45B, TBC1D9, TLR4, CACNG6, MRPL19, PTGER3, CKS1B, JCAD, POLD1, PPP2R2C, PPP2R1A, HLA-DPA1, PTCH1, NRCAM, PIK3R1, AXIN1, CLDN3, GJB2, ITGA6, EIF2AK3, COL11A1, EDNRB, TRIP13, TIE1, POLR2A, SMAD4, PALB2, HDAC2, TGFBR2, E2F1, WT1, GAS1, BBOX1, VIT, HLA-A, FGFR4, MME, CXCR6, PCK1, HNF1A, CACNA2D3, SPP1, GPC4, IL1R2, PSAT1, PDCD1, NEIL1, IL22RA2, GATA3, PTGDS, KIT, PROM1, RFC4, HK2, GZMB, NOTCH2, IL24, GABRP, SLC44A4, AURKA, PHGDH, GZMH, CXCL13, ST6GALNAC2, OAS3, SKP1, NOTCH1, POLQ, VEGFA, TAPBP, IRX1, CDC25B, BCAS1, MIA, CDK6, SFRP1, TIMP4, ELOVL2, VIM, FGF10, TAP2, NFKBIZ, GRIA3, MMRN2, BLVRA, RAD54L, S1PR1, SHC4, ZEB2, SIGIRR, TIGIT, EGF, EGLN2, ANLN, LIF, TGFB3, PCNA, NR4A3, MTOR, INHBA, DPT, DDX39A, DCN, DHRS2, CCR5, NDC80, CDK4, ANXA9, LAMB3, ETV7, NFATC1, PGR, CD27, SIDT1, CDKN2A, THBS4, ISG15, CETN2, EDN1, FOXC2, NETO2, JAK3, TFDP1, KIF2C, HIF1A, BMP5, CCR1, CKB, NUF2, CACNA1D, PREP, NOD2, MSR1, PAX5, HDAC5, DTX4, FGF9, LFNG, STC1, APOD, COL4A6, IL6R, BAD, DLGAP5, HEMK1, CHIT1, MDM2, TLE3, CD8B, H2BC26, SFRP4, CCNB1, SOCS2, FXYD3, PRKACB, TFRC, CDKN2C, TEK, ITPR1, FBN1, EYA2, KRT6B, CXCL9, ROBO4, PIK3CD, GADD45G, FOSL1, HDAC6, PDGFRB, PLD1, HOXB3, SIX1, THBS2, IL20RA, KRT7, MKI67, CLDN4, CLEC14A, FLI1, BAX, SPRY2, GPX3, CDCA8, GDF15, MYCN, TTYH1, CALML5, NAT1, IL7R, RNASE2, CDKN1B, MT1G, ACTR3B, TCEAL1, RAD52, BCL2, BRCA1, GSK3B, ITGB3, OGN, COMP, SMURF2, ITGB6, LRP2, ID4, GRIN2A, PIK3R2, EIF4EBP1, ADD1, BMP8A, FOS, FST, PDK4, TSPAN1, CAV1, SERPINH1, COL9A3, ZFYVE9, BMP4, CXCL5, BAIAP2L1, FGF12, SMAD3, TCF4, AURKB, G6PD, ID2, IL12RB2, MED1, FGFR3, CNTFR, ADAM12, IL1RN, BRCA2, PAX8, LEPR, CEACAM5, DSC2, MAPK3, ENPP2, GATA4, BAIAP3, XRCC3, COLEC12, RORA, CD24, ATOSA, HLA-C, RAD51C, PYCARD, CDC7, ECM2, RAD51, FUT3, PLCB4, HELLS, TUBA4A, MAP2K4, GGH, SYTL4, CSF3R, JAG1, ELF3, MAF, TBC1D10B, PALMD, NSD1, NRXN3, NCAM1, FGF2, KLRK1, ERCC1, TNFAIP6, MEOX2, IL11RA, TOP2A, FOXA1, CEACAM6, LRRC32, CCL5, H1-2, PRKCA, ENO1, CD274, MS4A2, WNT2, CDKN1A, NKG7, TFF1, FLRT3, LAMC2, CDCA7L, PECAM1, CXCL10, FREM2, GADD45B, RRM2, BAMBI, CD276, SPRY1, GPR160, KIF14, NRDE2, SKP2, JUN, SRPX, EPAS1, AREG, ATAD2, CA12, PDCD1LG2, SLC39A6, TBX1, AR, MARCO, MAPK10, VEGFD, NR4A1, PLCE1, GUSB, LAG3, FOXP3, ACVRL1, PLA1A, CYP4F3, PPARG, GRB2, ADM, HOXA9, HOXA7, CD68, OCLN, FGF1, SOCS1, MAD2L1, EXO1, RB1, ROCK1, WEE1, MLPH, PDGFRA, NUMBL, PTGS2, SFN, TNKS, CHI3L1, SELE, RBX1, BMPR1B, NASP, CHAD, WNT6, HOXA5, IL2RA, SUV39H2, CXXC5, WDR77, PLAT, TNN, XRCC2, MLLT3, RPS6KA5, EFNA3, LPL, ARNT2, FSTL1, KIF23, CDCA5, PIM1, CDH3, CDH2, CDC25C, CDKN2B, PLCB1, ZFPM2, MCM3, SFRP2, SACK1D, FZD7, APH1B, HLA-DRA, CD36, MMP7, CHEK2, RASGRF1, FGFR2, CCL4, THY1, CXCL12, HSPA2, DLL3, PFDN2, WNT5B, CLDN1, TPSAB1, SNAI2, FANCF, TFF3, IRF6, TNKS2, MMP14, NPR1, CCL2, S100A7, HLA-DRB1, KRT5, OLFML2B, ZBTB16, S100A14, TYMP, DUSP6, RNF103, PSMB9, SPRY4, SMAD5, CPA3, GREM1, RUNX3, BAG1, MELK, B3GNT3, LEFTY2, CACNA1H, IL20RB, OAZ1, KRT17, CD84, PUM1, RAC3, NCAPH2, NRXN1, KIF11, EMCN, CDC14B, CCND2, CD44, AKT3, MIS18A, GZMA, LIFR, PLA2G2A, JAG2, FAM124B, TNF, EIF4E2, FLNC, HLA-E, PLA2G4A, NGFR, WIF1, HLA-DQB1, HES1, KIFC1, NEIL3, WRN, KDR, ABCF1, SLPI, THBS1, CLEC5A, STK11IP, CDC20, RBL1, HLA-DOB, DIPK2B, CXADR, GASK1B, FGL2, SLC2A1, RAC2, IBSP, WNT7B, PRLR, MUC1, FOXM1, SOX10, NDP, BLM, MAP3K12, ORC6, AXIN2, CDK1, AGR2, DLL4, MYC, ELK3, ZEB1, KCNB1, IFT140, NEIL2, LAMA3, IL4R, ADCY9, TYMS, DTX1, CMKLR1, SDHA, ISM1, BCL2L1, CD163, LEP, MMP3, NSD3, ZIC2, GRB7, KRT14, NUPR1, JAK1, CCL7, DDR2, RPS6KB2, CD34, TGFB2, BNC2, IL3RA, RPLP0, COL6A3, CCL8, CHRNA5, MAPT, STAT1, SOX2, GDF5, CREBBP, IGF1R, MYBL2, EGLN3, IKZF3, NEO1, GHR, KIAA0040, BDNF, CCL3L1, HMGA1, PARP1, CCNE1, PIK3CA, SERPINB5, HDAC10, SPN, WNT10A, PRF1, BCL6B, UBE2C, AGTR1, FNBP1, ESPL1, TMPRSS4, BORCS7, CENPF, ABCA8, INHBB, PMS2, FZD9, TNFSF10, DDB2, CD1E, ESR1, NTRK2, GADD45A, DLL1, CFD, PIK3R3, PDE9A, HLA-DPB1, TAP1, SCARA5, NPEPPS, E2F5, HLA-B, MFNG, LEMD1, CDKN2D, BCL2A1, SKA3, ALDH1A1, WNT11, AGT, CCND1, SNAI1, PLA2G4F, MMP11, CD19, TSPAN7, GTF2H2, MAML2, BMPR2, BIRC5, LEF1, PSMB7, LAD1, ARID1A, IL6, COL7A1, CEP55, DKK2, EYA1
